Paper: PMC13715139
Gene lists read by software from the paper's tables and supplementary files (Rummagene). Names were converted to human gene symbols, whatever the organism studied; row order is not kept.

Column: v1.xml-Table_1-METTL_member
Genes (6): METTL14, METTL16, METTL4, METTL3, METTL17, METTL5

Column: v1.xml-Table_2-METTL_member
Genes (7): METTL3, METTL17, METTL4, METTL5, METTL16, METTL14, TMT1A

Column: v1.xml-Table_3-METTL_member
Genes (5): METTL14, TMT1B, METTL5, METTL3, METTL16
